Gene lists read by software from the paper's tables and supplementary files (Rummagene). Names were converted to human gene symbols, whatever the organism studied; row order is not kept.

Genes (2233): A2ML1 AASS ABCA12 ABCA8 ABCB1 ABCC1 ABCC2 ABCG2 ABI3BP ABL1 ABLIM1 ABLIM2 ABRAXAS1 ACAN ACAT1 ACE ACKR3 ACOT9 ACOX2 ACP3 ACTA2 ACTB ACTC1 ACTL6A ACTN4 ACVR1 ADA ADA2 ADAM12 ADAM17 ADAM8 ADAM9 ADAR ADH1B ADH1C ADIPOQ ADRB2 AFDN AFP AGER AGK AGO2 AGR2 AHNAK AHNAK2 AHR AIF1L AIFM1 AIM2 AIP AKAP13 AKIP1 AKR1B10 AKR1C1 AKR1C2 AKR1C3 AKT1 AKT2 AKT3 ALB ALCAM ALDH1A1 ALDH2 ALDOA ALK ALOX12 ALOX12B ALOX15B ALOX5 ALPP AMACR AMER1 AMH AMHR2 AMPH ANG ANGPT1 ANGPT2 ANGPTL8 ANK2 ANKRD11 ANKRD22 ANKRD35 ANKRD36 ANKRD36B ANKRD37 ANO1 ANO3 ANPEP ANXA1 ANXA2 ANXA5 ANXA9 AOPEP APAF1 APBB3 APC APEX1 API5 APOB APOBEC3B APOBEC3G APOC1 APOD APOE APOL1 APOL2 AQP3 AR ARC AREG ARG1 ARG2 ARHGAP4 ARHGEF2 ARHGEF26 ARID1A ARID1B ARL11 ARLN ARMCX1 ARSF ARSL ART4 ASB2 ASCL1 ASPA ASPG ASPM ASXL1 ATAD2 ATF1 ATF2 ATF3 ATM ATP10B ATP10D ATP13A2 ATP13A3 ATP6V1C2 ATR ATRX AURKA AURKB AVPR1B AXIN1 AXIN2 AXL AZGP1 B2M B3GNT8 B4GALT2 BACE1 BAG1 BAK1 BAP1 BARD1 BARX2 BAX BBC3 BBOX1 BCAR1 BCAS1 BCAS2 BCAS3 BCHE BCL10 BCL2 BCL2L1 BCL2L11 BCL6 BCR BDKRB2 BDNF BECN1 BEX4 BGLAP BGN BICDL2 BID BIN1 BIRC2 BIRC3 BIRC5 BIRC7 BLACAT1 BLCAP BLM BLNK BMI1 BMP1 BMP2 BMP4 BMP6 BMP7 BMPR1A BMPR2 BNIP3 BRAF BRCA1 BRCA2 BRD4 BRF1 BRI3BP BRIP1 BRMS1 BSG BST2 BTC BTK BUB1B BUB3 C11orf65 C1QB C1orf116 C3 C7 CA13 CA2 CA9 CAB39L CABLES1 CACNA2D3 CADM1 CALB2 CALCA CALD1 CALHM6 CALML3 CALML5 CALR CAPN14 CASP1 CASP10 CASP2 CASP3 CASP7 CASP8 CASP9 CASR CAT CAV1 CBFB CBL CCAR2 CCDC6 CCDC9B CCK CCKBR CCL11 CCL18 CCL2 CCL20 CCL3 CCL5 CCN1 CCN2 CCN4 CCN5 CCN6 CCNA1 CCNA2 CCNB1 CCND1 CCND2 CCND3 CCNE1 CCNE2 CCNF CCNG1 CCR5 CCR6 CCR7 CD151 CD163 CD164 CD177 CD19 CD1C CD207 CD24 CD247 CD274 CD276 CD28 CD34 CD36 CD38 CD4 CD40 CD40LG CD44 CD46 CD55 CD68 CD79A CD80 CD82 CD86 CD8A CD9 CDA CDC20 CDC25A CDC25B CDC25C CDC27 CDC42 CDC45 CDC6 CDC73 CDCA3 CDCA5 CDCA8 CDH1 CDH11 CDH13 CDH17 CDH2 CDH3 CDHR1 CDK1 CDK12 CDK2 CDK4 CDK5 CDK6 CDK7 CDKN1A CDKN1B CDKN1C CDKN2A CDKN2B CDKN2C CDKN3 CDR2L CDSN CDT1 CDX1 CDX2 CEACAM1 CEACAM19 CEACAM3 CEACAM5 CEACAM6 CEACAM7 CEBPA CEBPB CEL CELSR3 CEMIP CENPE CENPF CENPI CENPM CENPN CENPW CEP290 CEP55 CEP72 CEP85L CERS4 CFAP251 CFB CFD CFH CFLAR CFTR CGNL1 CHAF1B CHEK1 CHEK2 CHGA CHI3L1 CHKA CHL1 CHRNA3 CHRNA5 CHRNG CHST14 CHST3 CHTF18 CHUK CIB1 CIDEA CIP2A CITED2 CITED4 CIZ1 CKS1B CLCA2 CLCA4 CLDN1 CLDN17 CLDN3 CLDN4 CLDN7 CLDN8 CLEC2B CLGN CLIC1 CLIC3 CLIP4 CLPTM1L CLSTN3 CLTB CLU CMKLR2 CNFN CNPY3 COL11A1 COL11A2 COL14A1 COL17A1 COL18A1 COL1A1 COL1A2 COL21A1 COL2A1 COL3A1 COL7A1 COL9A1 COMP COMT CORIN COXFA4L3 CP CR2 CRABP2 CRCT1 CREB1 CREBBP CREG2 CRIP1 CRIPTO CRISP2 CRISP3 CRNN CROT CRP CRYAB CRYBG2 CRYGS CRYL1 CRYM CSF1 CSF1R CSF2 CSF3 CSK CSNK2A1 CST6 CSTA CSTB CT45A5 CTAG1B CTAG2 CTCF CTLA4 CTNNA1 CTNNB1 CTNND1 CTRB2 CTSB CTSD CTSL CTSV CTTN CUL1 CWH43 CX3CR1 CXADR CXCL1 CXCL10 CXCL11 CXCL12 CXCL13 CXCL14 CXCL5 CXCL8 CXCL9 CXCR1 CXCR2 CXCR3 CXCR4 CXCR5 CYCS CYLD CYP19A1 CYP1A1 CYP1A2 CYP1B1 CYP24A1 CYP27B1 CYP2A6 CYP2B6 CYP2C18 CYP2C19 CYP2C9 CYP2D6 CYP2E1 CYP2J2 CYP39A1 CYP3A4 CYP3A5 CYP3A7 CYP3A7-CYP3A51P CYP4B1 CYSTM1 DAB2 DAB2IP DACH1 DACT1 DAPK1 DAPL1 DCC DCK DCLK1 DCN DDB2 DDIT3 DDIT4 DDN DDR1 DDR2 DDX3X DDX41 DDX5 DDX53 DEFB1 DEFB103A DEGS1 DEK DENND2C DEPP1 DEPTOR DES DGKD DHFR DHRS9 DHX37 DIABLO DIAPH2 DICER1 DIO2 DKC1 DKK1 DKK2 DKK3 DKK4 DLC1 DLGAP5 DLK1 DMBT1 DMD DMKN DMRT1 DNAJC21 DNASE1L3 DNMT1 DNMT3A DNMT3B DOCK9 DPH1 DPP4 DPYD DPYS DPYSL5 DROSHA DSC1 DSC2 DSE DSG1 DSG2 DSG3 DTL DTYMK DUOX1 DUOX2 DUSP1 DUSP2 DUSP3 DVL1 DYNLL1 DYRK1A E2F1 E2F2 E2F3 E2F4 E2F7 EBAG9 ECHDC3 ECI1 ECM1 ECT2 EDA2R EDN1 EDN2 EDN3 EDNRA EDNRB EED EEF1A1 EFNA1 EFNA5 EGF EGFR EGR1 EGR3 EHMT1 EI24 EIF2AK2 EIF4E EIF4EBP1 ELANE ELAVL1 ELF3 ELF5 ELK1 ELL2 ELN ELOC ELOVL4 ELOVL6 EMC9 EMCN EMD EML1 EMP1 EMSY ENAH ENDOD1 ENDOU ENG ENO1 ENO2 ENPP1 ENTREP1 EP300 EPAS1 EPB41L3 EPB41L4A EPB42 EPCAM EPGN EPHA1 EPHA2 EPHA3 EPHA4 EPHB2 EPHB4 EPHX1 EPHX2 EPHX3 EPO EPOR EPS8L1 EPS8L2 ERBB2 ERBB3 ERBB4 ERCC1 ERCC2 ERCC3 ERCC4 ERCC5 ERCC6 EREG ERG ERO1A ESR1 ESR2 ESRRA ETS1 ETS2 ETV4 ETV6 EVPL EWSR1 EXO1 EXPH5 EXT1 EXT2 EXTL3 EYA1 EZH2 EZR F10 F2 F2R F2RL1 F3 FABP4 FABP5 FADD FADS1 FAM111B FAM162A FAM25C FAM3B FAM3D FAN1 FANCA FANCB FANCC FANCD2 FANCE FANCF FANCG FANCI FANCL FANCM FAP FAS FASLG FASN FBLN1 FBN1 FBXL16 FBXW7 FCER1A FCGBP FCGR2A FCGR3A FEN1 FGA FGF1 FGF14 FGF2 FGF22 FGF3 FGF4 FGF6 FGF7 FGF8 FGF9 FGFBP1 FGFR1 FGFR2 FGFR3 FGFR4 FH FHIT FHL1 FILIP1L FIRRM FLCN FLG FLI1 FLNA FLNB FLNC FLT1 FLT3 FLT4 FMO2 FN1 FNDC3B FOLH1 FOLR1 FOS FOSB FOSL1 FOSL2 FOXA1 FOXA2 FOXC1 FOXC2 FOXD1 FOXE1 FOXM1 FOXO1 FOXO3 FOXP3 FRMD4B FSCN1 FSHR FST FTL FUS FUT3 FUT5 FUT7 FUT8 FUZ FXYD1 FZD4 FZD7 G6PD GAB1 GAD1 GADD45A GALNS GALNT14 GALNT5 GALR3 GAPDH GAS1 GAST GATA1 GATA2 GATA3 GATA4 GATA6 GATM GBP5 GCLC GCNT3 GDF15 GDF3 GDF5 GDF6 GDNF GDPD3 GEM GFAP GFOD2 GGT1 GH1 GHR GHRH GINS1 GINS2 GJA1 GJB2 GJB6 GLB1 GLI1 GLI2 GLI3 GLTP GMNN GMPS GNAL GNAS GNB1 GNG11 GNRH1 GNRHR GOLGA6A GOLIM4 GOLM1 GP5 GP6 GPC3 GPC4 GPC6 GPER1 GPR19 GPSM1 GPT GPX1 GPX3 GRB2 GRB7 GREB1 GREM1 GRN GRP GRPEL2 GRPR GSDME GSK3B GSN GSTA4 GSTM1 GSTM3 GSTP1 GSTT1 GULP1 GUSB GYS2 GZMB H2AC18 H2AX H3-3A HABP2 HAVCR2 HBB HBEGF HDAC1 HDAC2 HDAC4 HDAC6 HDAC9 HDGF HELLS HENMT1 HERC2 HFE HGF HIC1 HIC2 HIF1A HIGD1A HILPDA HIPK2 HJURP HK2 HLA-A HLA-B HLA-C HLA-DMA HLA-DPA1 HLA-DPB1 HLA-DQA1 HLA-DQB1 HLA-DQB2 HLA-DRA HLA-DRB1 HLA-DRB5 HLA-F HLA-G HLF HLTF HMGA1 HMGA2 HMGB1 HMGB2 HMGCR HMMR HMOX1 HNF1A HNF1B HNF4A HNMT HNRNPA1 HNRNPA2B1 HNRNPK HOMER2 HOPX HOXA13 HOXA5 HOXB13 HOXB9 HOXC10 HOXC6 HP HP1BP3 HPGD HPN HPSE HPSE2 HRAS HS6ST2 HSD17B1 HSF1 HSP90AA1 HSP90B1 HSPA1A HSPA4 HSPA5 HSPA8 HSPB1 HSPB2 HSPB8 HSPD1 HSPG2 HTATIP2 HYAL1 IBSP ICAM1 ICOSLG ID1 ID4 IDH1 IDH2 IDO1 IDUA IFI16 IFI27 IFI30 IFI44 IFI44L IFI6 IFITM1 IFNA1 IFNA2 IFNB1 IFNG IGF1 IGF1R IGF2 IGF2BP2 IGF2BP3 IGF2R IGFBP1 IGFBP2 IGFBP3 IGFBP5 IGFBP7 IGK IKBKB IKZF3 IL10 IL12B IL12RB2 IL13 IL15 IL17A IL18 IL1A IL1B IL1R2 IL1RN IL2 IL20RA IL22RA1 IL24 IL25 IL2RA IL2RB IL3 IL32 IL36RN IL4 IL4R IL5 IL6 IL6R IL7 IL7R ILK INF2 ING1 ING3 INHA INHBA INPPL1 INS INS-IGF2 INSM1 INSR INSYN1 INTS6 IRF1 IRS1 ISG15 ISG20 ISL1 ITGA1 ITGA2 ITGA3 ITGA5 ITGA6 ITGA9 ITGAM ITGAV ITGB1 ITGB3 ITGB4 ITM2A ITPR1 IVL JAG1 JAK1 JAK2 JAZF1 JUN JUP KANK1 KAT2B KAT5 KCNH1 KCNJ15 KCNK15 KCNK7 KCNQ1 KDM1A KDM4C KDM5B KDM6A KDR KEAP1 KIAA1614 KIF14 KIF18B KIF1C KIF20A KIF20B KIF21A KIF23 KIF2C KIF4A KIFC1 KISS1 KIT KITLG KL KLF4 KLF5 KLF6 KLF8 KLHDC7B KLK10 KLK11 KLK12 KLK13 KLK3 KLK5 KLK6 KLK7 KLK8 KLLN KLRK1 KMT2A KMT2C KMT2D KNL1 KNTC1 KRAS KRT1 KRT10 KRT13 KRT14 KRT15 KRT16 KRT17 KRT18 KRT19 KRT2 KRT20 KRT33A KRT36 KRT4 KRT5 KRT6A KRT6B KRT6C KRT7 KRT76 KRT78 KRT8 KRTAP8-1 KRTDAP LAMB3 LAMC2 LAMP3 LBR LCE2A LCE3A LCE3B LCE3D LCN2 LCOR LDAF1 LDHA LDOC1 LEF1 LEP LEPR LETMD1 LGALS1 LGALS3 LGALSL LGR5 LHCGR LHX3 LIAS LIF LIFR LIG1 LIG4 LIMK1 LIN28B LMNA LMNB1 LMNB2 LMO7 LOX LPAR3 LPAR6 LPCAT1 LPIN1 LRFN4 LRP1B LRP5 LRP6 LRRC20 LRRC56 LRRFIP2 LRRK2 LTA LTO1 LY6D LY6G6C LYN LYNX1 LYPD3 LYVE1 LZTR1 MAB21L3 MAB21L4 MACC1 MACF1 MAD1L1 MAD2L1 MADD MAFB MAFF MAGEA1 MAGEA3 MAGEA4 MAGED2 MAGEF1 MAGEL2 MAGOHB MAL MALL MAN1B1 MAOB MAP2K1 MAP2K2 MAP2K3 MAP2K4 MAP3K1 MAP3K20 MAP3K7 MAPK1 MAPK10 MAPK14 MAPK3 MAPK7 MAPK8 MAPK9 MARCKSL1 MAX MBL2 MBTPS2 MC1R MCL1 MCM10 MCM2 MCM3 MCM4 MCM5 MCM6 MCM7 MDK MDM2 MDM4 ME1 MECOM MECP2 MED12 MEFV MEIS2 MELK MEN1 MEOX1 MEOX2 MET MFAP4 MFAP5 MFN2 MGLL MGMT MICA MIF MINDY1 MINPP1 MISP MITF MKI67 MLANA MLF1 MLH1 MLH3 MME MMP1 MMP10 MMP11 MMP12 MMP13 MMP14 MMP2 MMP3 MMP7 MMP9 MOCOS MPHOSPH9 MPL MPO MPP7 MPPED2 MPZL2 MPZL3 MRE11 MREG MRPS11 MSH2 MSH3 MSH6 MSLN MSMB MSR1 MST1 MT-CO1 MT-CO2 MT-CYB MT-ND1 MT1M MTA1 MTAP MTDH MTHFD1 MTHFR MTOR MTR MTRR MTUS1 MUC1 MUC16 MUC2 MUC4 MUC5AC MUC5B MUC6 MUTYH MVK MVP MXD1 MYB MYBL2 MYC MYCN MYD88 MYF5 MYH11 MYH3 MYH9 MYLK MYO18B MYO1B MYOD1 MYOG NAB2 NAMPT NANOG NAP1L2 NAP1L3 NAPSA NAT1 NAT2 NAV3 NBN NCAM1 NCAPH NCEH1 NCLN NCOA1 NCOA2 NCOA3 NCOA4 NCOA6 NCOA7 NCOR1 NDC80 NDN NDRG1 NDRG4 NDUFA13 NEBL NEFH NEFM NEK2 NEMP1 NES NET1 NETO2 NF1 NF2 NFE2L2 NFIB NFKB1 NFKB2 NFKBIA NGEF NGF NGFR NHERF1 NIBAN2 NKX2-1 NKX3-1 NLRP3 NLRX1 NME1 NMRK1 NMU NNMT NOD2 NOG NOS2 NOS3 NOTCH1 NOTCH2 NOTCH3 NOTCH4 NPC1 NPM1 NPY1R NQO1 NR0B1 NR0B2 NR1H2 NR3C1 NR3C2 NR4A1 NR5A1 NRAS NRP1 NRP2 NSD1 NSG1 NT5E NTF3 NTHL1 NTN1 NTRK1 NTRK2 NTRK3 NTS NUAK2 NUDT1 NUF2 NUMA1 NUP210 NUP214 NUP62 NUP62CL NUSAP1 OCA2 OCIAD1 OCM2 ODC1 OGG1 OGN OLFM4 OMD OPCML OPN1SW OR2F1 OTX2 OVOL1 OXT P2RX5 P2RX7 P2RY2 P3H2 P3H4 PA2G4 PAEP PAGE4 PAIP2B PAK1 PAK4 PALB2 PALMD PAMR1 PAPSS2 PAQR5 PARN PARP1 PARP14 PAWR PAX1 PAX2 PAX3 PAX5 PAX6 PAX7 PAX8 PAX9 PBRM1 PCDH9 PCDHGA3 PCLAF PCNA PDCD1 PDCD4 PDGFD PDGFRA PDGFRB PDLIM2 PDPK1 PDPN PDZD2 PDZRN3 PEBP1 PECAM1 PEG3 PELI1 PER1 PERP PGBD5 PGF PGGHG PGLYRP4 PGR PHB1 PHF6 PHLDA1 PHLDB2 PHLPP1 PHOX2B PHYHIP PI3 PICALM PIK3CA PIK3CB PIK3CD PIK3CG PIK3R1 PIK3R2 PIK3R3 PIM1 PIN1 PIP PITX1 PIWIL4 PKM PKP1 PKP3 PLA2G2A PLA2G3 PLA2G4D PLAGL1 PLAT PLAU PLAUR PLBD1 PLCB1 PLCD1 PLCG1 PLEC PLEKHG2 PLEKHG4 PLEKHM1 PLG PLK1 PLK2 PLOD2 PLPP2 PLSCR1 PLXDC2 PMFBP1 PML PMS1 PMS2 PODXL2 POF1B POLA2 POLB POLD1 POLE POLG POLH POLK POLQ POLR1C POMC POP1 POSTN POT1 POU2F3 POU4F1 POU5F1 POU5F1B PPARA PPARD PPARG PPARGC1A PPFIBP2 PPIF PPL PPM1D PPP1CB PPP1R3C PPP2R1A PPP2R1B PPT1 PRAME PRC1 PRDM1 PRDM14 PRDM2 PRDX1 PRDX3 PRF1 PRKAA1 PRKAA2 PRKACA PRKACB PRKAR1A PRKCA PRKCD PRKCI PRKCZ PRKD1 PRKDC PRKN PRL PRLR PRMT1 PRMT7 PROM1 PROS1 PRRC2A PRRX1 PRSS1 PRSS2 PRSS27 PRSS3 PRSS50 PRUNE2 PSAT1 PSCA PSEN2 PSG2 PSMB5 PSMB8 PSMB9 PTCH1 PTCH2 PTEN PTGDS PTGER2 PTGER4 PTGES PTGS1 PTGS2 PTH PTHLH PTK2 PTK2B PTK6 PTN PTP4A1 PTP4A3 PTPA PTPN1 PTPN11 PTPN12 PTPN13 PTPN22 PTPN3 PTPRC PTPRJ PTPRN PTTG1 PUF60 PXN PYGM QSOX1 RAB11A RAB25 RAB38 RAB3D RAC1 RACK1 RAD21 RAD50 RAD51 RAD51AP1 RAD51B RAD51C RAD51D RAD52 RAD54B RAD54L RADX RAET1E RAF1 RAI2 RALA RANBP9 RAP1A RAPGEFL1 RARA RARB RARRES1 RARS1 RASA1 RASAL2 RASSF1 RASSF2 RASSF3 RB1 RB1CC1 RBBP4 RBFOX1 RBL1 RBP1 RBP3 RBP7 RBX1 RCVRN RDH12 RECK RECQL RECQL4 REEP2 RELA REST RET RFC4 RFX2 RGS1 RHBDF2 RHCG RHEB RHO RHOA RHOB RHOC RIBC2 RIOK3 RIPK1 RIPPLY2 RMI2 RNASEL RND3 ROBO1 ROCK1 ROCK2 ROR1 ROR2 RPL11 RPL15 RPL26 RPL35A RPL39L RPL5 RPS10 RPS15 RPS17 RPS19 RPS20 RPS24 RPS26 RPS27 RPS29 RPS6KA3 RPS6KB1 RPSA RRAGD RRAS RRAS2 RRM1 RRM2 RSRC1 RUBCNL RUNDC3B RUNX1 RUNX2 RUNX3 RYR1 S100A12 S100A14 S100A2 S100A4 S100A7 S100A8 S100A9 S100B S100P SAC3D1 SALL4 SASH1 SATB2 SC5D SCEL SCGB1D2 SCGB2A1 SCGB2A2 SCHIP1 SCNN1B SCNN1G SCUBE2 SCUBE3 SDC1 SDC4 SDCCAG8 SDHA SDHAF2 SDHB SDHC SDHD SDR16C5 SDR9C7 SEL1L3 SELE SEMA3A SEPTIN5 SEPTIN9 SERPINA1 SERPINA3 SERPINB1 SERPINB13 SERPINB2 SERPINB3 SERPINB4 SERPINB5 SERPINE1 SERPINF1 SERPINH1 SERPINI1 SETBP1 SETD2 SETD5 SF3B1 SFN SFRP1 SFRP4 SFTA2 SFTPD SGK1 SGK3 SH3BGRL SH3BGRL2 SH3BP5 SH3GL1 SHARPIN SHBG SHC1 SHC3 SHH SIRT1 SIRT3 SIVA1 SIX1 SKP2 SLC15A3 SLC16A6 SLC16A7 SLC16A9 SLC18A2 SLC19A1 SLC19A2 SLC24A3 SLC25A15 SLC25A36 SLC26A2 SLC27A6 SLC29A1 SLC2A1 SLC30A4 SLC38A4 SLC39A2 SLC39A6 SLC52A1 SLC5A1 SLC5A8 SLC6A8 SLC8B1 SLC9A1 SLCO1B1 SLITRK6 SLMAP SLPI SLURP1 SMAD1 SMAD2 SMAD3 SMAD4 SMAD6 SMAD7 SMAGP SMARCA2 SMARCA4 SMARCB1 SMARCD3 SMARCE1 SMC1A SMC4 SMO SMPD2 SMPDL3A SNAI1 SNAI2 SNCG SNX10 SNX21 SOCS1 SOCS3 SOD1 SOD2 SORD SOS1 SOSTDC1 SOWAHC SOX10 SOX2 SOX4 SOX5 SOX9 SP1 SPACA9 SPAG16 SPAG5 SPAG9 SPARC SPARCL1 SPDEF SPHK1 SPINK1 SPINK2 SPINK5 SPINK7 SPINT2 SPNS2 SPOCD1 SPON1 SPP1 SPRR1A SPRR1B SPRR2B SPRR2D SPRR2E SPRR3 SPRY4 SQSTM1 SRA1 SRC SRD5A1 SREBF1 SRSF2 SRY SST SSTR2 SSX1 SSX2 ST14 STAG3 STAT1 STAT3 STAT4 STAT5A STAT5B STAT6 STIM1 STK11 STK4 STMN1 STS STUB1 STX11 SUFU SULF1 SULT1A1 SULT1E1 SULT2B1 SUZ12 SVEP1 SYCP2 SYK SYNE1 SYNGR3 SYNPO SYNPO2L SYP SYT17 TACC3 TACSTD2 TAP1 TARP TBL1XR1 TBX1 TBX3 TBXT TCF15 TCF3 TCF4 TCF7 TCF7L2 TCHP TCIM TCN1 TCP11L2 TEF TEK TERT TF TFAP2A TFAP2C TFDP1 TFE3 TFF1 TFF3 TFPI2 TFRC TG TGFA TGFB1 TGFB2 TGFB3 TGFBI TGFBR1 TGFBR2 TGFBR3 TGIF1 TGM1 TGM2 TGM3 TGM5 TH THAP1 THBS1 THPO THSD4 THY1 TIAM1 TIMELESS TIMP1 TIMP2 TIMP3 TINCR TIPARP TIPIN TJP1 TK1 TKT TLR2 TLR3 TLR4 TLR5 TLR7 TLR8 TLR9 TM4SF1 TM7SF2 TMC5 TMC6 TMC8 TMEM100 TMEM127 TMEM132A TMEM40 TMEM43 TMEM45A TMEM45B TMEM79 TMPRSS11A TMPRSS11B TMPRSS11D TMPRSS11E TMPRSS11F TMPRSS2 TMPRSS4 TMT1A TNC TNF TNFAIP3 TNFRSF10A TNFRSF10B TNFRSF10C TNFRSF10D TNFRSF11A TNFRSF11B TNFRSF12A TNFRSF1A TNFRSF1B TNFRSF6B TNFRSF8 TNFRSF9 TNFSF10 TNFSF11 TNNT1 TNS4 TOE1 TOLLIP TOM1L2 TOP1 TOP2A TOR1A TOX2 TP53 TP53AIP1 TP53BP1 TP53I3 TP63 TP73 TPBG TPD52 TPM3 TPO TPPP3 TPRG1 TPX2 TRAF4 TRAPPC2L TRHDE TRIB1 TRIM16 TRIM24 TRIM25 TRIM28 TRIM29 TRPS1 TRPV4 TSC1 TSC2 TSG101 TSHR TSPAN1 TSPAN15 TSPAN31 TST TTC22 TTC39A TTK TTN TTR TUBA1A TUBB TUBB2A TUG1 TUSC3 TWIST1 TXN TYMP TYMS U2AF1 UBD UBE2C UBE2T UBE3A UBL3 UCHL1 UCP2 UCP3 UGT1A1 UGT1A9 UHRF1 ULK3 UNC93A UPK1A UPP1 URGCP URI1 USF3 USP18 USP7 USP8 VAC14 VANGL1 VANGL2 VASN VAT1 VCAM1 VDAC1 VDR VEGFA VEGFC VEGFD VHL VIM VIP VMP1 VPS25 VSIG4 VSNL1 VTCN1 VTN VWF WARS1 WDHD1 WDR90 WEE1 WFDC1 WFDC2 WIF1 WNT1 WNT10B WNT11 WNT16 WNT2 WNT2B WNT3 WNT3A WNT4 WNT5A WNT6 WNT7A WRAP53 WRN WT1 WWOX WWTR1 XBP1 XDH XG XIAP XPA XPC XPO1 XRCC1 XRCC2 XRCC3 XRCC4 XRCC5 XRCC6 XYLT2 YAP1 YBX1 YOD1 YWHAE YY1 ZBED2 ZBTB16 ZC3HAV1L ZC4H2 ZEB1 ZEB2 ZFHX3 ZFP36 ZMYND10 ZMYND8 ZNF135 ZNF185 ZNF254 ZNF268 ZNF273 ZNF350 ZNF365 ZNF415 ZNF493 ZNF582 ZNF750 ZNF91 ZNF93 ZSCAN18 ZWINT
Column: 41598_2024_52413_MOESM2_ESM.xlsx-Cervical_Cancer_database-Cervical_Cancer_database

Genes (210): ABCD2 ABL1 ABO ACADM ACE ADAM17 ADH5 ADK AHCY AK1 AKR1C1 AKT1 ALDH2 ALDOA APOA2 APRT ARHGAP1 ARL5A ATOX1 AURKA BACE1 BCAT2 BHMT BIRC7 BRAF BST1 BTK CASP1 CASP3 CBR1 CBS CCL5 CCNA2 CCNT1 CD1A CD209 CDC42 CDK2 CDK6 CDK7 CFB CHEK1 CHIT1 CLK1 CMA1 CRABP2 CTSG CYP19A1 CYP21A2 DAPK1 DCK DCPS DDX39B DHFR DPEP1 DPP4 DUT EEA1 EGFR EIF4E EPHB4 ERBB4 ERI1 ESR1 ESR2 ESRRG FABP6 FABP7 FDPS FECH FGFR1 FHIT FKBP3 FNTA FOLH1 GALE GCDH GMPR GMPR2 GNPDA1 GSK3B GSR GSTA1 GSTA3 GSTM1 GSTM2 GSTP1 GSTT2 HADH HAGH HCK HDAC8 HEXB HINT1 HK1 HNF4G HNMT HPN HPRT1 HSD17B1 HSPA8 IGF1R IL2 INSR ISG20 ITK ITPKA JAK2 JAK3 KAT2B KDR KIF11 KIT LCK LCN2 LYZ MAN1B1 MAPK14 MAPKAPK2 MET MMP1 MMP12 MMP13 MMP16 MMP2 MMP3 MMP8 MMP9 MTAP MTHFD1 NDST1 NME2 NMNAT1 NMNAT3 NNT NOS2 NOS3 NQO1 NR1H2 NR1H3 NR1H4 NR1I2 NR3C1 NR3C2 NT5M OAT OTC PCK1 PDE3B PDE4B PDE4D PDE5A PDHB PDK2 PDPK1 PIM1 PIMREG PLA2G2A PMS2 PNMT PPARA PPARD PPARG PPP1CC PYGL RAB5A RAB9A RAC1 RAN RARA RARB RARG REG1A RFK RHOA RNASE2 RNASE3 RND3 RORA RXRA RXRB SDS SEC14L2 SERPINA1 SETD7 SGPL1 SHBG SOD2 SPAG1 SRC STS SULT1A1 SULT1E1 SULT2A1 SULT2B1 TEK TGFB2 TGM3 THRA THRB TK1 TNK2 TPH1 TRAPPC3 TRDMT1 TTPA TYRP1 VDR XIAP ZAP70
Column: 41598_2024_52413_MOESM2_ESM.xlsx-Naringenin_targets_database-Naringenin_targets_database

Genes (84): ABL1 ACE ADAM17 AKR1C1 AKT1 ALDH2 ALDOA AURKA BACE1 BIRC7 BTK CASP1 CASP3 CCL5 CCNA2 CDC42 CDK2 CDK6 CDK7 CRABP2 CYP19A1 DAPK1 DCK DPP4 EGFR EIF4E EPHB4 ERBB4 ESR1 ESR2 FGFR1 FHIT FOLH1 GSK3B GSTM1 GSTP1 HNMT HPN HSD17B1 HSPA8 IGF1R IL2 INSR ISG20 JAK2 KAT2B KDR KIT MAN1B1 MAPK14 MET MMP12 MMP13 MMP2 MMP3 MMP9 MTAP MTHFD1 NOS2 NOS3 NQO1 NR1H2 PDPK1 PIM1 PLA2G2A PMS2 PPARA PPARD PPARG RAC1 RARA RARB RHOA RND3 SHBG SOD2 SRC STS SULT2B1 TGFB2 TGM3 TK1 VDR XIAP
Column: 41598_2024_52413_MOESM2_ESM.xlsx-intersection_targets-MMP1

Genes (83): ABL1 ACE ADAM17 AKR1C1 AKT1 ALDH2 ALDOA AURKA BACE1 BIRC7 BTK CASP1 CASP3 CCL5 CCNA2 CDC42 CDK2 CDK6 CDK7 CRABP2 CYP19A1 CYP27B1 DAPK1 DCK DPP4 EGFR EIF4E EPHB4 ERBB4 ESR1 ESR2 FGFR1 FHIT FOLH1 GSK3B GSTM1 GSTP1 HNMT HPN HSD17B1 HSPA8 IGF1R IL2 INSR ISG20 JAK2 KAT2B KDR KIT MAPK14 MET MMP1 MMP12 MMP13 MMP2 MMP3 MMP9 MTAP MTHFD1 NOS2 NOS3 NQO1 NR1H2 PDPK1 PIM1 PLA2G2A PMS2 PPARA PPARD PPARG RAC1 RARA RARB RHOA RND3 SHBG SOD2 SRC STS SULT2B1 TGFB2 TK1 XIAP
Column: 41598_2024_52413_MOESM2_ESM.xlsx-PPI-node1; 41598_2024_52413_MOESM2_ESM.xlsx-PPI-node2

Genes (10): AKT1 CASP3 EGFR ESR1 MAPK14 MMP2 MMP9 PPARG RHOA SRC
Column: 41598_2024_52413_MOESM2_ESM.xlsx-TOP_degree_target-TOP_degree_target

Paper: PMC10803340
